Source: Rummagene, which extracts columns of genes from supplementary tables. Genes are given as human symbols even where the study used another organism, and not in the table's order.

Genes (10): AKT1, CASP3, EGFR, ESR1, HSP90AA1, IGF1, MAPK3, MMP2, MMP9, SRC
Column: ao4c01308.nxml-Table_2-target; ao4c01308_si_001.pdf-21-Unnamed_1

Genes (37): ABL1, ABL2, ABO, ADH1C, AKR1C1, AKT2, AURKB, CCNA2, CCND1, CHEK1, DDR2, DHFR2, EPHA2, ERBB4, ESRRG, F7, GSTA1, HCK, HDAC8, HPGDS, HSD17B1, ISG20, LTA4H, MAP3K20, MAP4K5, MET, MKNK2, MMP7, MMP9, MYLK2, PIK3CG, PIM1, PPARD, PTPN1, RAC2, TNIK, TNK1
Column: ao4c01308_si_001.pdf-0-EPHX2

Genes (36): AKR1C2, AKR1C3, ALB, ANG, ATOX1, AXL, CA2, CCL24, CDK5, CSNK1A1, DNM1L, EPHB2, EPHB4, FLT1, FRK, HIPK2, HPN, HSD11B1, IGF1, ITK, JAK3, KDR, LYN, MAPK8, MDM2, MIF, NDUFB8, NLK, NR1H3, PAH, PNMT, PPARA, S100A9, SHBG, TGFBR1, YARS1
Column: ao4c01308_si_001.pdf-0-BRAF

Genes (36): ADAM17, ADK, AKR1B1, AURKC, BLVRB, BMP7, CDA, CLK1, CTSS, CTSV, FAS, GM2A, GSTP1, HIPK1, HIPK3, HIPK4, HTR1A, HTR6, ITGAL, JAK2, MAPK1, MAPK15, METAP2, NQO2, NR3C2, NTRK1, NTRK2, OPA1, PCK1, PDE4D, PDE9A, PDGFRB, PGF, PLK1, PTPN11, SORD
Column: ao4c01308_si_001.pdf-0-GLRA1

Genes (37): AKT1, BPI, CBR1, CCNT1, CIT, CSNK1G2, CSNK2A1, CYP19A1, DHODH, ELANE, EPHA7, FABP7, FASLG, GC, GSK3B, HSPA8, KIT, LCK, MAP3K10, MAPK11, MAPK13, MAPK3, MTAP, MTHFD1, PARP1, PKIA, QPCTL, RHOA, RPS6KA6, STS, TAOK2, TEK, TGFBR2, THRA, TNNC1, TNNI3K, TTR
Column: ao4c01308_si_001.pdf-0-RAF1

Genes (37): CALM3, CASP3, CASP7, CDK2, CDKL3, CHIT1, CLPP, CTSB, DAPK1, EPHA8, ESR1, ESR2, FIS1, FLT4, GSR, HK1, HTR5A, MAP2K5, MAPK14, MMP12, MMP8, MYLK3, NOS3, NR1H2, NR1I3, PDPK1, PGR, PPARG, PYGL, RELA, RHEB, STK10, STK36, TAOK1, THRB, TPH1, TTPA
Column: ao4c01308_si_001.pdf-0-HTR2A

Genes (37): ALDH2, AMY2A, AZGP1, BACE1, CA1, CCNA2, CDK3, CDK6, CFD, CSK, CTNNA1, CYP3A4, DPP4, EPHA3, FGFR1, FGFR2, GPT, HNF4G, HTR2B, IGF1R, INSR, KIF11, MAPK12, MMP2, NQO1, PDE4B, PLA2G10, PLAT, PPIA, PPP5C, RBP4, REN, RORA, SOD2, TIE1, TTK, TYMS
Column: ao4c01308_si_001.pdf-0-HTR2C

Genes (37): ADORA2A, AMY1B, APOA2, AR, ATP5F1A, CDK7, CES1, CYP2C8, DCK, DDR1, EPHA5, ESRRA, F2, FABP6, FGR, FNTA, FYN, HSD17B11, LSS, MAOB, MAPK9, MFN1, MKNK1, MMP3, NMNAT3, PAK5, PDGFRA, PLA2G2A, PLAU, PLK4, RIPK2, RXRA, SRC, SULT2A1, SYK, TRAPPC3L, VEGFA
Column: ao4c01308_si_001.pdf-0-FLT3

Genes (36): ADH1B, ADH5, AHCY, ANXA5, AURKA, CASP8, CD1A, CFB, CSF1R, CTSD, CTSK, DPEP1, EGFR, EPHA4, EPHA6, EPHB1, F10, FABP5, FAP, FGFR3, GBA1, HMGCR, HTR7, LIMK1, MERTK, MFN2, MMP13, NR1H4, PADI4, PDE3B, PNP, SEC14L2, SLK, SULT2B1, WAS, XIAP
Column: ao4c01308_si_001.pdf-0-RET

Genes (21): ADAM33, ARF4, ARL5A, BST1, CYP2C9, DCXR, DTYMK, EEA1, GCK, GP1BA, GSTM1, HAGH, IL2, LDHB, NNT, PMS2, PPP1CC, RARB, RNASE2, RNASE3, SETD7
Column: ao4c01308_si_001.pdf-1-PDK2

Genes (21): ACP3, AGXT, ARG2, CMA1, CRYZ, FKBP1B, GLO1, HEXB, HPRT1, HRAS, KAT2B, LGALS3, MAOA, NT5M, PLEKHA4, PRKCQ, PROCR, RAB11A, RFK, SULT1A1, TPI1
Column: ao4c01308_si_001.pdf-1-LYZ

Genes (20): APRT, BCAT2, BHMT, CD209, DOT1L, DUT, ERI1, FABP4, G6PD, GMPR, IMPDH2, LCN2, MMP1, NOS2, PITPNA, PPCDC, PSAP, RARA, REG1A, UAP1
Column: ao4c01308_si_001.pdf-1-FABP3

Genes (21): APAF1, ARL5B, C1S, CCL5, CDK5R1, CTSL, DDX39B, FGG, GRB2, GSTA3, GSTM2, HMOX1, MAN1B1, MMP16, NMNAT1, NR3C1, PTK2, RAB5A, SIRT5, STAT1, TPSB2
Column: ao4c01308_si_001.pdf-1-ACE

Genes (21): B3GAT3, BCL2L1, CASP1, CBS, CTSF, CTSG, FOLH1, KMT5A, MAP2K1, ME2, PCMT1, PCTP, PIK3R1, PRKACA, RAN, RND3, SHMT1, SPR, SRM, SRR, TGM3
Column: ao4c01308_si_001.pdf-1-BIRC7

Genes (20): AMD1, EIF4E, FKBP3, GNPDA2, GSTO1, GSTT2B, HSP90AB1, IMPDH1, ITPKA, LGALS2, MMEL1, NME2, NR1I2, OAT, RAP2A, RXRB, ST14, TRDMT1, WARS1, ZAP70
Column: ao4c01308_si_001.pdf-1-HNMT

Genes (20): ARHGAP1, CDC42, CRABP2, DCPS, FHIT, GART, GCDH, GLTP, GMPR2, GPI, HINT1, IMPA2, IVD, PKLR, RAC1, SELE, SULT1E1, TGFB2, UCK2, UMPS
Column: ao4c01308_si_001.pdf-1-RARG

Genes (19): ACADM, ACAT1, AK1, ALAD, ARG1, ATIC, BTK, F11, FDPS, FECH, FKBP1A, GSTZ1, HADH, NR2C2, OTC, PAPSS1, RAB9A, TAP1, TK1
Column: ao4c01308_si_001.pdf-1-KYAT1

Genes (29): ADAM17, AKT1, APC, ATP7A, BGLAP, BRAF, CALCA, CASP3, DCTN1, ELN, FCGR2A, FN1, ICOSLG, IL17A, IL6R, NF1, NFKB1, NOS2, NPC2, PRKN, PTCH1, PTH1R, RIPK1, SELE, SQSTM1, STAT1, STAT3, TGFBR2, YARS1
Column: ao4c01308_si_001.pdf-2-NPC1

Genes (27): BDNF, CDKN2A, COL3A1, CTSB, CXCR4, EDN1, ELOVL4, FASLG, FBN1, FGF23, FLNA, FUS, GNAS, HTRA1, IFNA1, IGHMBP2, IL6, MEN1, MMP9, MYH11, NRAS, PSAP, RUNX1, SH2D1A, SLC2A1, SPP1, TLR4
Column: ao4c01308_si_001.pdf-2-LMNA

Genes (24): BCL2, BMP2, BMP6, CD40, COL1A1, CTSK, EGFR, FGFR1, GJB2, HIF1A, HNRNPA1, ICAM1, IL4, KIF1A, MMP3, MPO, MPV17, MYC, POLG, RELA, SERPINE1, SPG7, TP53, VCP
Column: ao4c01308_si_001.pdf-2-MFN2

Genes (24): CD36, COL2A1, CSF2, EGF, ESR1, FBLN5, GALC, GFAP, GJA1, GLA, IFNG, IL1A, LDLR, LTA, MAP2K1, MAPK1, MIF, MMP2, NTRK1, PMS2, TGFB1, VDR, WT1, XIAP
Column: ao4c01308_si_001.pdf-2-GBA1

Genes (30): ABCB1, ABL1, ADIPOQ, AR, ATP13A2, CASP8, CASR, COL5A1, CSF1R, CSF3, CXCL12, ELP1, EMD, ENPP1, FZD4, GM2A, IKBKG, IL2, IRF5, LITAF, LMNB1, MME, MMP1, PARK7, PDGFRB, PLA2G6, PTEN, TGFBR1, TNF, TUG1
Column: ao4c01308_si_001.pdf-2-VWF

Genes (29): ACE, ACP5, BRCA1, CCL2, CCND1, CCR6, COL1A2, CXCL8, DES, FLNC, IDUA, IFNGR1, IGF1, IL1R1, IL1RN, ITGB3, KDR, MSH6, PINK1, PLAU, PRPS1, RBP4, SLC12A6, SLC19A3, SNCA, SOST, TGFB2, TNFSF11, VEGFA
Column: ao4c01308_si_001.pdf-2-SH3TC2

Genes (25): ACTA2, AGER, B2M, CCL3, CD4, CRP, CXCL10, FAS, GDAP1, HSPD1, IFIH1, IL2RA, JAG1, LRP5, MTOR, NGF, PTGS2, RYR1, SCARB2, SMAD3, SMAD4, SOX9, SPTLC1, SREBF1, ZAP70
Column: ao4c01308_si_001.pdf-2-LRRK2

Genes (26): ASAH1, BSCL2, CCL5, CCR5, CD40LG, CDKN2B, CTNNB1, CTSD, FLNB, GLI3, HLA-A, HRAS, IL10RA, IL1B, KIT, KRAS, LRP6, NAGA, NOTCH1, NOTCH3, PPT1, PRKAR1A, PRTN3, SYK, VCAM1, VPS35
Column: ao4c01308_si_001.pdf-2-SMPD1

Genes (29): ACTC1, ALK, BANF1, BMP4, CCL4, CSF1, DDC, DDIT3, FBXL4, FLCN, GDF15, GDF2, IL11, IL7, JUN, MAN2B1, NPY, PAX5, POSTN, PRKCD, PTX3, SMAD7, SP7, SRSF2, TAF15, TBX21, TLR9, U2AF1, WRN
Column: ao4c01308_si_001.pdf-3-HMGCR

Genes (29): ACAN, ADM, BCS1L, CASP9, CBL, CCK, CD55, CD59, CDKN1A, CDKN1C, CREB1, EP300, FLVCR1, GAL, GBA2, HPGD, IGF2, IRF8, KITLG, MAPK3, MMP14, PDGFRA, PDHX, RB1, RFC1, RUNX2, SLCO2A1, SPARC, SST
Column: ao4c01308_si_001.pdf-3-H2AC18

Genes (28): APOD, ATP1A3, BSG, CCL20, CD19, CD69, CDK4, CDK6, CHEK2, CR2, GUSB, HGF, LIPT1, LYN, MAF, MAPK14, NFATC1, NOG, PGF, PGR, PIN1, PRMT7, PTPA, SCN1A, TFEB, TIMP1, UROS, ZNF687
Column: ao4c01308_si_001.pdf-3-DNMT3A

Genes (28): ADORA2A, ANTXR2, AP1S2, CCR2, CD163, CD44, DDR2, ESR2, FOS, FOXO3, GATA1, GLI2, LIF, LOX, MBTPS2, MET, MKI67, MST1, PTH, RAF1, RASA1, TACO1, TEK, THBS2, TNFSF13B, WNT5A, XBP1, ZEB1
Column: ao4c01308_si_001.pdf-3-CYP19A1

Genes (28): ANK3, BCL2L1, BCL6, CD68, CHGA, CHIT1, ENO2, ERG, ETS1, EYA1, EZH2, FGF2, HDAC2, IL3, ITGB1, MAPK8, MMP13, NTRK2, PDGFB, PFN1, PIGL, S100B, SCN9A, SETD2, SLC29A3, TCIRG1, VIM, WNK1
Column: ao4c01308_si_001.pdf-3-MIR335

Genes (30): AIF1, BCR, BMP7, CCN2, CD27, CD34, CD46, CLCN7, CTSC, DPP4, ERCC4, ERCC6, GZMB, IDH2, IFNA2, IGF1R, ITGA2B, ITGB4, MITF, MUC16, MYCN, NCAM1, NFKBIA, NTRK3, PAX3, PIK3CG, PTHLH, RIGI, TET2, TNFRSF8
Column: ao4c01308_si_001.pdf-3-CAV1

Genes (29): ADRB2, ALOX5, ASXL1, BAX, BMPR1A, CA2, CCR1, CD38, CDH2, CHI3L1, CXCR3, DCN, DKK1, F13A1, FLI1, IHH, ITGA4, KLK3, MYLK, NR0B1, POLR1C, RBPJ, RETN, SHC1, SIRT1, STAT5B, STAT6, TNFSF10, UGCG
Column: ao4c01308_si_001.pdf-3-SRC

Genes (31): ANXA5, BAP1, BTK, CDKN1B, CTSL, CXCL9, CYCS, EWSR1, FCGR2B, HDAC1, IDH1, IL2RB, MDM2, MMP7, NOTCH2, NOTCH4, PARP1, PDHA1, POU5F1, PTPRC, SMAD9, SYP, TAB2, TGFA, TIMP2, TOP3A, TP73, TRAF6, TRPS1, TWIST1, TYMP
Column: ao4c01308_si_001.pdf-3-RAG1

Genes (30): ALPP, ARFGEF2, BCL2L11, CCT5, CD1B, CD33, CDKN2C, CNR2, CST6, CXADR, EDN2, EGR1, EPAS1, FKBP5, FRZB, HEY2, HMMR, HPSE, KREMEN1, LAMA1, MMP11, PC, PET100, PLD2, POU4F1, PRKDC, ROCK1, S100A7, SH3PXD2B, TDRKH
Column: ao4c01308_si_001.pdf-4-CCL18

Genes (28): ATL3, BIRC5, BMI1, CALCR, CS, DNTT, E2F1, ELOVL5, EPX, GOLGB1, GRP, IBA57, ITGA6, KDM4C, LIAS, MCAM, MCL1, MTA1, OSTM1, PRDM1, PTGER2, PTK2B, RAN, RHOH, SFPQ, SLC12A5, SMPD2, STAG2
Column: ao4c01308_si_001.pdf-4-MIR152

Genes (28): ADORA1, AICDA, ATP6AP1, BUB1, CCND3, CD207, CENPB, CHD4, DKK2, DLL1, DSPP, H3C1, HES7, INPP5D, LFNG, LGALS1, MESP2, NFATC2, PRMT1, PTPN6, RASGRP1, RBBP8, RTN4, S100A1, SUOX, TAB1, WWTR1, ZBTB20
Column: ao4c01308_si_001.pdf-4-DLAT

Genes (29): AIMP1, ANPEP, AREG, CCNA2, CD1D, CHD3, CITED2, CXCL13, ECHS1, GLI1, H2AX, H3C12, H3C3, H3C4, HYCC1, IL34, ITGAV, MAP3K20, MS4A1, MTX2, MYB, NFU1, PAX7, PLEKHM1, RELCH, STK39, TFAP2B, TFE3, WNK4
Column: ao4c01308_si_001.pdf-4-TGIF1

Genes (29): CEP57, ENPP2, EXOSC5, FBL, H3-3B, ID1, IFI27, ITGA5, LONP1, MRC2, MYOG, NES, OCA2, OSM, PCSK2, PDYN, POLR2A, PROCR, SLC12A2, TACR3, TRADD, TRAF2, TRPV3, TWIST2, ULK1, UROD, VPS16, VTN, WNT3A
Column: ao4c01308_si_001.pdf-4-PTK2

Genes (25): AMFR, BIRC3, CASP10, CBX1, CCND2, CXCR5, DGKQ, EFEMP2, F8A1, FCER2, GATD3, GYPB, H3C6, MAFB, MYOD1, NME1, PDHB, PDLIM1, PQBP1, RASSF1, SLC25A24, SLC6A8, STIP1, TNC, TPP2
Column: ao4c01308_si_001.pdf-4-TGFBI

Genes (27): ACVR2A, ASAH2, BUB1B, CD1C, CEBPB, DDR1, DLL3, DLL4, FOLH1, FSCN1, H3-3A, HBEGF, HCFC1, HEY1, HEYL, HIBCH, IL27, LIMK1, RUNX3, SNX10, SOX11, SPART, SREBF2, TMSB4X, TOP1, TUBA1B, XPO1
Column: ao4c01308_si_001.pdf-4-GPNMB

Genes (28): ANTXR1, ARAF, CBX5, CCN1, CD1A, CD1E, CFLAR, CHKA, CLEC12A, DLC1, DUX4, ELAVL1, HGS, HSD11B1, IBSP, JAG2, KDM1A, LEF1, MAP3K7, MST1R, PAM16, POLI, RBBP4, RRAS, SNAI1, TMEM70, TNFSF14, YY1
Column: ao4c01308_si_001.pdf-4-NFKB2

Genes (24): ABCA4, ALDOA, BMP3, BMP5, CATIP, CBLB, CLDN7, DNAJB11, ETV1, FBLN5, FXYD5, GFAP, INHBA, ITGBL1, JAG1, LGALS7, MAGEC2, MAPKAP1, MEA1, MNDA, PCDHGB7, PDHA2, PLAC8, SPOCK1
Column: ao4c01308_si_001.pdf-5-ACER3

Genes (25): ABCA7, ACER2, ACTA2, ADH1C, ALG5, CD99, CTSE, CYBB, EGR4, EREG, ERICH6, H3C7, ID2, MAP3K15, NKX2-2, NLRP1, PBK, PDE8B, PPP1R14A, PTBP3, RETREG3, SS18, SSX1, SUV39H1, ZCCHC2
Column: ao4c01308_si_001.pdf-5-ATF3

Genes (26): ABCA1, ADH1C, ALG8, ANP32A, BIRC2, CACNA1F, CADM2, CBX3, CCNB3, CDK2AP2, H3C11, H3C15, HK2, LHX8, MAGEC1, MAPK11, PENK, POLM, PROM1, RBBP7, SAR1B, SERPINA3, TP53I3, TTC32, UMOD, ZNF546
Column: ao4c01308_si_001.pdf-5-RBL2

Genes (27): ABCA4, ACER1, ADAM10, BUB3, CNMD, DHTKD1, ELOVL4, FCRL5, H3C8, LRRC43, MAST4, MBD2, MUC1, NME2, PERP, PNKP, RELA, RETREG2, RGN, RNF213, RSPO2, SIAE, SLC12A6, SPMIP6, TCL1A, ZGPAT, ZNF217
Column: ao4c01308_si_001.pdf-5-LINC01191

Genes (23): ABCA7, AGFG1, COPA, CTLA4, DOCK11, EIPR1, ELMO2, ETV4, H3C2, ITCH, JADE1, KDELR1, KTN1, NOTCH1, OCM2, OR5L1, PDIA6, PRSS27, REN, RFLNB, RMND5A, RUFY4, SFRP1
Column: ao4c01308_si_001.pdf-5-DYNLL1

Genes (25): AARS1, ABCB4, ABCC5, ADAM10, ANAPC2, CCT6B, CLEC5A, CLRN2, CLTCL1, DOCK11, FIG4, ITCH, LRCH2, MAPK7, MTA3, NET1, NOTCH1, OR5D13, PSENEN, RLN1, RLN2, SEC61A1, TNPO1, TRIP13, YTHDF2
Column: ao4c01308_si_001.pdf-5-CNC2

Genes (26): AARS1, AGL, ATF1, CCN3, CERK, EDNRB, EXOC7, FLII, FOXD3, H3C14, HNRNPA1, ID3, KLC4, LRRC66, MAP4K1, MEF2A, NAT10, OR5D14, PNPLA5, PSEN2, RAB6A, RIOX1, SMAD6, STAT3, TMTC1, ZYX
Column: ao4c01308_si_001.pdf-5-MTA2

Genes (26): ABCG8, AP3M2, ARAP3, BNIP3, ESRRA, ETV7, FGF11, FOXF2, H3C10, H3C13, LGR4, LPAR3, LRP6, MIB2, MPP1, MYBL1, PRKAR1A, PSEN2, ROBO4, SPG11, SRGN, SSX2, TXNL4B, WWP1, ZAP70, ZNF98
Column: ao4c01308_si_001.pdf-5-ST14

Genes (31): AARS1, APC, ASPA, ATXN2, BMPR2, CADM3, COX6A1, CYBC1, DNM2, DYM, DYNC1H1, EIF4G1, ENPP1, FBXO7, GLE1, IKBKG, KRT5, LRP5, MAPT, MME, MMP3, MORC2, NAGLU, NLRP1, PMP2, PRKAG2, PRNP, PTEN, RAB7A, SBF1, SFTPA2
Column: ao4c01308_si_001.pdf-6-APBD

Genes (30): ABCA4, ATG16L1, ATXN2, CACNA1F, CARD8, CD36, CLCN5, COL9A3, CRB2, CX3CR1, CYBB, DHX16, DYNC1H1, ENPP1, FARSA, FBLN5, GBF1, HARS1, IL6, KRT5, LAMP2, LMNA, NDRG1, PARK7, PROM1, PRPS1, SLC52A3, TNFRSF11A, VWF, YARS1
Column: ao4c01308_si_001.pdf-6-APG16L

Genes (29): ABCA4, ATXN3, CADM3, CALHM1, CHCHD2, CLCN5, DBT, DNAJB11, DYNC1H1, DZIP1L, EDN3, ENO3, FBLN5, GP1BA, IGHMBP2, IL10RB, ITGA3, KARS1, KRT5, LRSAM1, MPZ, NEFH, PDZD7, PNPLA2, POLR3B, PRPS1, PRX, SAR1B, SPG11
Column: ao4c01308_si_001.pdf-6-APOE

Genes (26): AARS1, ARPC1B, ATP1A1, CAV3, COL1A1, COL4A1, COPA, CYBA, DHTKD1, DNAJC6, DNM2, DYNC1H1, DZIP1L, EDNRB, FARSA, FGD4, HSD17B10, IL10, INF2, ITPR3, JAG1, KARS1, KRT5, PDK3, PLAU, PMP22
Column: ao4c01308_si_001.pdf-6-APP

Genes (30): ALG8, ARCN1, ATP1A1, ATP2A2, BCKDHB, CACNA1F, CALHM1, CBLB, CHN1, COL4A1, CYBB, CYBC1, DBT, DOCK11, ECE1, FARSB, FHL5, KRT5, LIPA, MORC2, MPZ, NEFL, PKHD1, POGLUT1, PRKAR1A, PRPS1, SLC12A6, SURF1, SYNJ1, TRIM2
Column: ao4c01308_si_001.pdf-6-APRF

Genes (29): ATP2A2, BCKDHA, CACNA1F, CHN2, COL4A1, COL4A2, CTLA4, CYBC1, DHTKD1, ECM1, EGR2, FARSB, FIG4, GDAP1, HSPB8, IGHMBP2, INAVA, JPH1, KIF1B, MME, NCF1, NEFL, NLRP1, POFUT1, PROM1, PTRH2, RELA, SLC37A4, TNNI3K
Column: ao4c01308_si_001.pdf-6-APUG

Genes (28): ABCA4, ATP2C1, BCKDHB, CLCN5, COL4A2, COLGALT1, CTLA4, DHX16, EIF2AK4, FBXO7, GATA4, GNB4, HBB, HSPB8, IL37, KARS1, KRT5, LMNA, MPV17, MTMR2, MYO9B, NCF4, NOD2, NOTCH2NLC, PHOX2B, PMP22, SLC52A3, TGFB1
Column: ao4c01308_si_001.pdf-6-ARC41

Genes (28): APP, ATP2C1, ATP7B, CACNA1F, CCL5, CILP, COL9A3, CYBA, DNAJC6, DNM2, EIF4G1, FBXO7, FIG4, HSPB1, KALRN, KRT5, LRP5, MARS1, MFN2, NDP, NEFL, NOD2, OCRL, PLEKHG5, POGLUT1, PSEN2, SBF2, STX3
Column: ao4c01308_si_001.pdf-6-ARCL1A

Genes (24): APOE, ATP2C1, CTLA4, ENPP1, GARS1, GBE1, GCGR, GLE1, GYS1, HBA2, HSPB8, HTRA2, HTT, IL10RB, INAVA, ITCH, LAMP2, MARS1, MEF2A, MFN2, NLRP1, PKHD1, PRKCSH, RET
Column: ao4c01308_si_001.pdf-7-FKHL14

Genes (29): AARS1, EDNRB, EIF2AK4, FIG4, G6PC1, GATA4, GRK1, GYS2, HBB, HSD17B10, HSPB1, HTT, IKBKG, IL37, INF2, IRGM, ITGA3, JUP, KARS1, KIF1B, LCAT, LMNA, LPA, NDRG1, PFKM, PTEN, STAT3, TGFB1, TLR5
Column: ao4c01308_si_001.pdf-7-FLD1

Genes (28): ATG16L1, CAV3, CCL2, EDN3, EGR2, GDA, GLE1, GNB4, HLA-DQA1, HNRNPA2B1, HSD17B10, HSD17B13, HTT, IGHMBP2, IL10RB, IL37, ITGA3, KARS1, LAMP2, NPC2, NSMCE3, PGAM2, PHKG2, RET, SFRP4, SLC37A4, SP110, ZAP70
Column: ao4c01308_si_001.pdf-7-FLJ21439

Genes (21): AGL, ARPC1B, GAA, GP1BA, HBA1, HNRNPA1, IL23R, IL6, INF2, IRGM, JPH1, KRT5, LDHA, LRP5, MAPT, NEK9, NSMCE3, PLEKHG5, PNKP, RHD, SLC12A6
Column: ao4c01308_si_001.pdf-7-FLJ90130

Genes (25): ABCG8, ALDOA, ATP7A, CADM3, COL4A2, CRB2, CX3CR1, DNM2, GANAB, GDNF, HARS1, HEXA, HOXD10, IL10, IL37, IRGM, IRS1, JPH3, LIPA, MARS1, PLP1, POGLUT1, PTRH2, SLC12A6, SLURP1
Column: ao4c01308_si_001.pdf-7-FOCAD

Genes (22): ABCB4, ELOVL4, ENO3, FOXC2, GBE1, GIGYF2, GYG1, HARS1, HEXB, HMOX1, HOXD10, HSPB1, IL10, ITGA3, JPH1, LMNA, LRP5, MARS1, POLR3B, PRNP, SFTPA1, SLC12A6
Column: ao4c01308_si_001.pdf-7-FOXC2

Genes (23): ABCA1, ABCB4, GBF1, GLE1, GYG1, GYS1, HBA1, HMOX1, HSPB8, HTRA2, HTT, IL10RA, JPH3, LAMP2, LDHA, LRSAM1, OCRL, PLA2G6, SFTPA2, SPG11, SURF1, TBP, VCP
Column: ao4c01308_si_001.pdf-7-FOXD3

Genes (30): ABCA4, ABCB1, ABCG8, CACNA1F, COL1A1, EIF4G1, ELOVL4, GCGR, LRP5, MAPT, NAGLU, NEK9, NLRP1, NOS3, PKD2, PKHD1, PLAU, PON2, PPM1K, PRKACA, PRKN, PTPA, SAG, SEC61A1, SEC63, SLC17A5, SLC52A3, SLURP1, SP110, ZNF687
Column: ao4c01308_si_001.pdf-8-MJD

Genes (33): ABCB4, ALG8, BMPR2, COL1A1, DNAJC6, ELOVL4, FBXO7, GIGYF2, HTRA2, ITCH, MME, MPV17, MPZ, MYO9B, NCF1, NDRG1, PDCD1, PDK3, PNKP, POLR3B, PON1, PTPA, PTRH2, RELA, RHCE, SAR1B, SEC63, SFTPA2, SLC25A16, SMAD1, STX3, TNFRSF11A, TNFRSF11B
Column: ao4c01308_si_001.pdf-8-MK

Genes (29): CADM3, ELOVL4, ENPP1, HSD17B10, LRP5, MTHFR, MYO9B, NCF2, NCF4, NOTCH2NLC, NPC1, OCRL, PDE11A, PHKA2, PLA2G6, PLEKHG5, PNPLA2, PRKN, PRX, REN, RHD, SAR1B, SFRP4, SLC37A4, SMAD6, SNCA, SPG11, STX3, TWNK
Column: ao4c01308_si_001.pdf-8-MMAC1

Genes (31): ADAM17, BMPR2, DZIP1L, EIF2AK4, GARS1, HSD17B13, HTRA2, MFN2, NCF4, NEFH, OCRL, PDZD7, PHKA2, PKHD1, PLA2G6, PLP1, POFUT1, PRKAG2, PROM1, PSAP, RHCE, RNF213, SBF1, SBF2, SLC52A3, SMPD1, SNCA, STXBP2, SYNJ1, TNFRSF11A, UCHL1
Column: ao4c01308_si_001.pdf-8-MNK

Genes (31): CLCN5, COL4A1, DNAJB11, DNAJC13, EGFR, FOCAD, GRK1, KIF1B, LRP6, MARS1, MTMR2, NDP, NEFL, NLRP1, NOTCH2NLC, PHKG2, PINK1, PLA2G6, PLP1, PPM1K, PRKCSH, PSEN1, PSENEN, PYGL, ROBO4, SBF2, SFTPA1, SLC17A5, SQSTM1, SURF1, TNFRSF11A
Column: ao4c01308_si_001.pdf-8-MNMN

Genes (31): ABCA4, ALG5, CHCHD2, COL9A3, FBXO7, IGHMBP2, LRRK2, LRSAM1, MAPT, NEK9, NLRP1, PFKM, PHOX2B, PHYH, PMP2, POFUT1, POLR3B, PRKAR1A, PRNP, PSEN2, PYGM, RNF213, SAG, SBF1, SFTPA2, SQSTM1, STX3, TBP, TLR5, TNFRSF11B, UCHL1
Column: ao4c01308_si_001.pdf-8-MORC2

Genes (29): BCKDHA, CCL5, DHX16, DYM, ENPP1, FARSB, HNRNPA2B1, IKBKG, IRF5, LYN, MARS1, NSMCE3, PDE11A, PDE8B, PGAM2, PHKA2, PHYH, PKDREJ, PMP22, PON1, PROM1, PSEN2, PSENEN, REN, RHAG, SIAE, SYNJ1, UCHL1, VPS13C
Column: ao4c01308_si_001.pdf-8-MPD3

Genes (32): ADAM17, ATXN3, COL1A1, FARSA, IGHMBP2, IKBKG, JUP, LRP5, MMP3, MUC1, NAGLU, NDP, NOD2, NSMCE3, PDCD1, PDE8B, PGAM2, PHOX2B, PKD1, PON1, PPM1K, PRKCSH, PROM1, PSAP, RET, SAG, SEC61A1, SFRP4, SLC17A5, SNCA, TNFRSF11B, VPS35
Column: ao4c01308_si_001.pdf-8-MPDT

Paper: PMC11307286 (part 1 of 2)
